Source: Rummagene, which extracts columns of genes from supplementary tables. Genes are given as human symbols even where the study used another organism, and not in the table's order.

Genes (8): AKT1 AKT2 AKT3 PDK1 PIK3CA PIK3R1 PTEN TP53
Column: 41467_2018_3867_MOESM4_ESM.xlsx-Sheet1-Gene_ID
Caption: Supplementary Data 1

Paper: PMC5893593
